Gene lists read by software from the paper's tables and supplementary files (Rummagene). Names were converted to human gene symbols, whatever the organism studied; row order is not kept.

Genes (66): ABCB6 ADORA2B AK3 AK4 ALDH9A1 ANGPTL4 B3GAT1 B3GNT3 CASP6 CHPF CHST2 CLDN3 COG2 CXCR4 DCN ECD ELF3 FAM162A GAL3ST1 GAPDHS GFPT1 GLCE GMPPB GOT2 GPC4 GYS1 HK2 HMMR IDUA IER3 IGFBP3 ISG20 KDELR3 ME2 MERTK MET MIOX NASP NOL3 P4HA2 PFKFB1 PFKP PGAM1 PGAM2 PGK1 PGM2 PLOD2 PMM2 PPP2CB PYGB RPE SAP30 SDC2 SDC3 STC1 STC2 STMN1 TFF3 TGFA TKTL1 TPBG TPST1 VCAN VEGFA VLDLR XYLT2
Column: 12967_2024_5869_MOESM5_ESM.xlsx-Univar-genes

Genes (14): ANGPTL4 CASP6 CHST2 FAM162A GAPDHS IER3 ME2 MET PGM2 PYGB STC2 TGFA TPBG TPST1
Column: 12967_2024_5869_MOESM6_ESM.xlsx-lasso_geneids-genes

Paper: PMC11662423
